Paper: PMC12492525
Gene lists read by software from the paper's tables and supplementary files (Rummagene). Names were converted to human gene symbols, whatever the organism studied; row order is not kept.

Column: 13059_2025_3802_MOESM1_ESM.xlsx-Table_S3-Unnamed_6
Genes (57): ADAMTSL1, AFF3, AHNAK, ARHGAP24, ARID5B, BCL2L1, BDNF, CALCRL, CCDC170, CEBPD, COL1A2, CRYGS, CYFIP1, DDX23, ECHDC1, ETFA, EYA2, GJA1, HECW2, HOXA9, IGF2BP2, IGFBP5, ITGB5, KARS1, LGR4, NAB1, NOG, NPM3, PABPC4, PPARD, PRPF38A, RAB1A, RAB35, RBMS3, RRAD, RUNX1, RUNX2, SIRAL2, SLC17A5, SLC1A3, SLC8A1, SMG6, SMOC1, SOST, SPATA13, SPRED2, SRGAP1, STARD3NL, STC2, SYVN1, TCF7L1, TEAD4, TLN2, TSC22D2, UBE2G2, WLS, ZCCHC24

Column: 13059_2025_3802_MOESM1_ESM.xlsx-Table_S4-Table_S4_Significant_Perturbations_in_Full_CRISPRi_Screen_Benjamini-Hochberg_Adj_P-Value_0_10
Genes (21): ADAMTSL1, ADAT1, ADCY4, ARID5B, CC2D1B, CPED1, CXCL12, DLX5, EIF4G2, ERG, FBXW4, GNG11, HOXD10, HOXD11, NCOA3, PSMA5, RAB1A, RRAD, TCF7L1, TFPI2, TSPAN9

Column: 13059_2025_3802_MOESM1_ESM.xlsx-Table_S5-Table_S5_Significant_Trans_Perturbations_of_Osteoblast_Marker_Genes_Benjamini-Hochberg_Adj_P-Value_0_10
Genes (5): BGN, COL3A1, DCN, SPARC, TGFB1

Column: 13059_2025_3802_MOESM1_ESM.xlsx-Table_S5-Unnamed_1
Genes (5): ADAT1, FBXW4, NCOA3, RRAD, TCF7L1

Column: 13059_2025_3802_MOESM1_ESM.xlsx-Table_S6-Table_S6_Results_of_Alkaline_Phosphatase_Assays_with_Paired_siRNA_Knockdown_in_hFOBs; 13059_2025_3802_MOESM1_ESM.xlsx-Table_S7-Table_S7_Results_of_Alkaline_Phosphatase_Assays_with_Paired_siRNA_Knockdown_in_hMSC-Osteoblasts; 13059_2025_3802_MOESM1_ESM.xlsx-Table_S8-Unnamed_1; 13059_2025_3802_MOESM1_ESM.xlsx-Table_S9-Table_S9_Results_of_Alizarin_Red_S_Assays_with_Paired_siRNA_Knockdown_in_hMSC-Osteoblasts; 13059_2025_3802_MOESM1_ESM.xlsx-Table_S11-Table_S11_Assay_Intensity_Measurements_per_Biological_Replicate; and 6 more
Genes (19): ADAMTSL1, ARID5B, CALCRL, CC2D1B, CPED1, CXCL12, DLX5, EIF4G2, ERG, GNG11, HOXD10, HOXD11, NCOA3, PSMA5, RRAD, SIRAL2, TCF7L1, TFPI2, TSPAN9

Column: 13059_2025_3802_MOESM1_ESM.xlsx-Table_S10-Table_S10_qPCR_Validation_of_siRNA_Knockdown_during_Osteoblast_Differentiation_of_hMSCs; 13059_2025_3802_MOESM1_ESM.xlsx-Table_S10-Unnamed_1; 13059_2025_3802_MOESM1_ESM.xlsx-Table_S18-Table_S18_qPCR_Validation_of_siRNA_Knockdown_during_Adipocyte_Differentiation_of_hMSCs
Genes (16): ADAMTSL1, ARID5B, CALCRL, CC2D1B, CPED1, CXCL12, DLX5, EIF4G2, ERG, GNG11, NCOA3, PSMA5, RRAD, TCF7L1, TFPI2, TSPAN9

Column: 13059_2025_3802_MOESM1_ESM.xlsx-Table_S32-Table_S32_siRNA_Sourcing_Information
Genes (20): ADAMTSL1, ARID5B, CALCRL, CC2D1B, CPED1, CXCL12, DLX5, EIF4G2, EPDR1, ERG, GNG11, HOXD10, HOXD11, NCOA3, PSMA5, RRAD, SIRAL2, TCF7L1, TFPI2, TSPAN9

Column: 13059_2025_3802_MOESM1_ESM.xlsx-Table_S34-Table_S34_qPCR_Primer_Details
Genes (17): ADAMTSL1, ARID5B, CALCRL, CC2D1B, CPED1, CXCL12, DLX5, EIF4G2, ERG, GNG11, NCOA3, PSMA5, QARS1, RRAD, TCF7L1, TFPI2, TSPAN9
